Paper: PMC5539102
Gene lists read by software from the paper's tables and supplementary files (Rummagene). Names were converted to human gene symbols, whatever the organism studied; row order is not kept.

Column: 41598_2017_7514_MOESM3_ESM.xlsx-C1-1-Gene_Name
Caption: good indicator for categorization of varied types of ASE events. Particularly for the Category 1-**2**  Dataset 2
Genes (15): ATP11C, ATP6AP2, BTK, CYBB, EDA2R, FAM50B, GLUL, GPR174, MAP3K15, PARD3, PDHA1, SLC9A7, SNRPN, SNX12, TLR7

Column: 41598_2017_7514_MOESM3_ESM.xlsx-C1-2-Gene_Name
Caption: good indicator for categorization of varied types of ASE events. Particularly for the Category 1-**2**  Dataset 2
Genes (40): ARL14EPL, ASB2, ATF5, ATG3, ATG4A, BPTF, BTK, COX7A2L, DENND10, EOLA1, FKBP1C, GNG8, HLA-A, HLA-DPA1, HLA-DQA1, HLA-DRB1, HMGN4, NDRG1, PHF6, RAB39B, RETSAT, RPS25, RRP7A, SLC25A43, SLC25A6, SLC9A7, SNAPC5, SNU13, SNX12, SUPT16H, TBC1D25, TRAPPC4, TRIM69, TSPAN9, TSPYL4, UBE2D3, UQCRHL, UST, XIAP, ZBTB44

Column: 41598_2017_7514_MOESM3_ESM.xlsx-C2-2-Gene_Name
Caption: good indicator for categorization of varied types of ASE events. Particularly for the Category 1-**2**  Dataset 2
Genes (12): ELF4, GK, GTSF1, IDS, IFITM2, MBNL3, NSDHL, RNF157, SASH3, TBL1X, TCEAL4, ZDHHC17

Column: 41598_2017_7514_MOESM4_ESM.xlsx-primers_MassARRAY-Unnamed_2
Caption: the Peak areas (from the volume of peak in the MassARRAY data; see Dataset **3**)  Dataset 3
Genes (14): ATP11C, ATP6AP2, BTK, CYBB, EDA2R, FAM50B, GPR174, MAP3K15, PARD3, PDHA1, SLC9A7, SNRPN, SNX12, TLR7

Column: 41598_2017_7514_MOESM2_ESM.xlsx-identified_ASE_sites-Unnamed_3
Caption: for the four categories of ASE sites across the applicable individuals (see also Dataset **1**)  Dataset 1
Genes (94): ACTN4, AKAP1, ARHGAP4, ARL14EPL, ASB2, ATF5, ATG3, ATG4A, ATP11C, ATP6AP2, BPTF, BTK, CAST, CENPI, COX7A2L, CYBB, DENND10, DNAJA3, EDA2R, EEF1D, ELF4, EOLA1, FAM50B, FKBP1C, FMO4, GATD3, GK, GLUL, GNG8, GPR174, GTSF1, HLA-A, HLA-B, HLA-DPA1, HLA-DQA1, HLA-DQB1, HLA-DRB1, HMGN4, IDS, IFITM2, MAGED2, MAP3K15, MBNL3, MED12, MORF4L2, NACA2, NDRG1, NSDHL, NTAN1, NUDT12, PARD3, PAX8, PDHA1, PDXDC1, PHF6, PIP4K2A, PIR, PMS2, RAB39B, RETSAT, RNF157, RPS14, RPS25, RRP7A, SASH3, SELENOO, SIRPA, SLC25A43, SLC25A6, SLC9A7, SNAPC5, SNU13, SNX12, SUPT16H, TAP1, TBC1D25, TBL1X, TCEAL4, TCF19, TLR7, TRAPPC4, TRIM69, TSPAN9, TSPYL4, UBE2D3, UGGT2, UQCRHL, UST, VOPP1, XIAP, ZBTB44, ZDHHC17, ZNF275, ZNF799
